Source: Rummagene, which extracts columns of genes from supplementary tables. Genes are given as human symbols even where the study used another organism, and not in the table's order.

Genes (1671): SLAMF7, ICA1, HLA-DRB1, NUDT1, DYNC2I2, CTNNAL1, HSPH1, HEXA, CD36, GSDMD, GAS7, KIF21A, TIPARP, ANXA5, CYB561A3, RAMP2, CASP1, MKI67, FKBP1B, PEG10, CD79A, CD99, SFMBT2, NFE2L2, IFIH1, RCAN1, PKIB, OLR1, MSMO1, BAMBI, GM2A, DUSP6, ISL1, SLC25A37, UBALD2, CPM, CYP27A1, PRNP, PLD4, LDHA, MGST1, XAF1, IQGAP1, PLK3, PRSS23, PTPRS, VEGFA, ACTG1, FNDC3B, RAB31, TNFAIP2, CEBPB, NFIB, MTHFD2, CALY, PHACTR1, SP100, ATF5, CCL4, PRSS3, LAMP1, CENPM, CSF1, HEY1, CD96, CTSD, LSM4, PSME2, SMIM3, HLA-B, MGAT1, TLR5, SIT1, CD48, TOB1, KCTD12, ANKRD40, S1PR1, STEAP1B, MXRA7, ACAP1, IFIT2, IGF1, PODXL2, PHOX2A, LYPD3, ACOT7, AQP3, FOXO3, IRAK3, UBB, CPE, NTRK1, COXFA4L2, LIPA, CDH13, NFKBIZ, MAP3K11, OSCAR, TUBG1, CMKLR1, TNFRSF18, GPR183, PTGER2, B4GALT1, RND3, ASAH1, UNC93B1, DUSP2, CCR1, MFGE8, PTGS2, AGTRAP, CALR, CCNB1, SIRPA, SH3BGRL, CLEC2B, EFNB3, GCHFR, GIMAP4, PLAAT4, GNG4, CYBB, LMNA, LMO2, CST7, ITPR2, TMEM59L, ANXA4, EMB, TUBB2B, ADIRF, UBE2C, LHFPL2, APP, HLX, PMEPA1, NFKB1, IL18, BEX1, TRADD, TIMP3, CD79B, GALM, HMGB3, CYTIP, SEMA5A, TTC9B, LAMC1, CRTAM, GNA15, NFATC2, NEFL, MYLK, PRC1, AVPI1, APOE, EVA1B, PTPRC, TPM1, PDE4B, MCM7, FXYD5, MYO1E, CKS1B, TNS1, GIMAP7, NDE1, NSG1, CEBPA, HLA-E, ETS2, PTN, BIN2, REEP4, IL2RA, ACTB, PLXNA4, PLPP3, MCL1, TK1, FKBP10, CHRNA3, ACKR1, TSC22D1, RNF157, SLC4A8, APLP1, NRCAM, THSD7A, GPX4, SAMHD1, CD3E, ATP6AP2, SQSTM1, NCKAP1L, MAP1B, CD1D, PLSCR1, HPGD, LEF1, TMEM98, KYNU, GNS, FUCA1, NR4A3, EFNA5, CDK6, CSRNP1, C1QC, SCIMP, HSPB1, SLC18A3, HNRNPAB, LILRA5, PGF, RRBP1, WARS1, IFITM1, HSP90AB1, C19orf38, ALDH1A1, IRF4, GINS2, NTM, COXFA4L3, TXK, SYNPO2, APOL6, CSRP1, TG, SCD, EVI2B, NFKBIE, PTGS1, PRCD, ITPRIPL2, EHD4, IFI44L, C11orf96, PERP, LGALS3BP, NABP1, FHL2, DAPP1, MT2A, TCN2, FBLN1, CDKN1A, NCF4, CBLN2, SKAP1, A2M, SCN3B, GLIPR2, ERBB3, PHLDA1, RDH10, GASK1B, LGMN, NOTCH1, TUBA1B, HNRNPA2B1, GLCCI1, LXN, BTK, ERN1, INPP5D, SLC7A8, CTXN1, HLA-F, DNAJC18, JAG1, IFI30, PCDH17, TLR4, MAPK8IP1, PLPP4, TAPBP, SCN9A, IGFBP5, DPP7, RNF213, LMNB1, OSM, HMGN2, IL1B, ELAVL3, RNF125, INSM2, BAG3, TMEM144, FRZB, KLHL6, INA, ATOX1, CCR7, DCX, SH3BGRL3, CCRL2, CXCL8, LY96, BID, TMEM156, PPIF, EEF1A2, LILRB4, RGL1, PBK, EFNA1, TAP1, YWHAG, MAB21L1, GPR84, MAB21L2, ZNF331, ZNF503, CBX5, CCND2, VCAM1, LRP10, SNAP25, HLA-DQA1, RGS5, MT-ND4, HPSE, DST, TNFAIP8, C1orf56, CETP, PMAIP1, GNAI2, SMC1A, CKS2, TMEM88, C3AR1, H2AC6, SMC2, DPP4, TRAF3IP3, HNRNPH1, RHOH, TNFAIP3, STMN4, S100A4, BRCA1, SYTL4, SEMA3D, ATP1B1, AHNAK, LILRB2, UPP1, EPB41L3, DPYSL5, NXPH1, FRRS1L, AKR1A1, PODXL, H2AZ2, FCER1G, ENTPD1, TNS3, STAB1, HAND2, POLR1F, HLA-DOA, CCL5, GNG7, CNTNAP2, BST2, SERPINE2, SERPINE1, ZNF704, HRAS, CCDC68, INSIG1, EGLN3, ID2, TREM1, PTPN7, RANGAP1, ARHGAP18, SAMD11, DNMT1, GPSM3, GNAS, LAMA4, SPOCK2, HOPX, KIF22, C1QL1, SERTAD1, C1QTNF4, PCBD1, CD14, ELL2, SEL1L3, MEX3A, IGFBP7, PLTP, IFNGR2, MYL6B, DLK1, PTP4A3, RAC3, NFKBIA, RAB20, BATF, PLXND1, NFKBID, ACP5, RGS1, SERPINB1, SFPQ, NUCKS1, RMI2, USP22, S100B, IFI27, LTB, RSAD2, RAMP1, GLRX, WIPF1, ANPEP, GPAT3, ZMAT3, SDC3, STOM, PCNA, ZFHX3, PPP1CB, S100A11, TLCD1, SLC7A5, VAT1, CENPH, ELAVL2, SPI1, LGALS1, HERPUD1, NR4A1, CYBRD1, HSPA2, S1PR4, SLA, LITAF, FGL2, PHACTR2, RUNX3, NICOL1, FBLN2, TUBA1A, ETV1, H1-10, PDGFB, CENPN, TSTD1, MZT1, CHI3L2, PHLDA2, CD72, DUSP26, TOP2A, TMIGD2, ONECUT2, NINJ1, PTCRA, CDKN2C, IRF8, ANK2, JCHAIN, CRYAB, IFITM2, RHOG, FSTL3, ANP32E, LILRB3, GGCT, STING1, PTTG1, ZWINT, EFEMP2, CCL18, TIPE2, RTN3, KHDRBS3, PXDC1, GPR137B, RBP5, HCST, DUSP23, DDX39A, ACAT2, TMSB15A, ASCL1, IGFBP4, OASL, BBC3, PHGDH, FLRT3, MAP2, LRTM1, ATAT1, CLIC1, PRMT9, SIGLEC10, CAMK2N2, VAMP8, SLC2A3, PSAP, IL16, PFN1, ST14, PCOLCE, CHST1, CD8B, UQCRH, QKI, ADAMTS9, TMEM140, CELF4, DOCK2, DLC1, GDAP1L1, BHLHE41, IFIT1, PTMS, NAAA, S100A8, LDLRAD4, SP110, CNTFR, SLC31A2, NRP1, MMP14, CD37, MAPK8IP2, TGFBR2, OTOA, ICOS, ZFAND2A, DENND2D, MS4A7, SPATS2L, FIGN, SPOCK1, PTGDS, ZNF385D, FSTL1, VASP, FASN, IGFBP2, MAF, SERF2, YWHAH, ALYREF, ELAVL4, LGALS2, DBH, CDC25B, CDKN3, NCR3, NUAK1, COL6A1, CXCL3, PDGFRB, SYK, TMC6, PIK3AP1, RELB, GNLY, LCK, LILRB1, CD27, TNNI2, HEG1, JUND, TIPE1, ALCAM, SYT1, ETS1, LY86, TNFRSF21, CMTM7, RGS4, TMPO, CALM2, TNS2, SAMD9L, EMP3, PRCP, PRKCH, IL7R, MARCKS, REL, GPNMB, TTYH3, C1orf162, FILIP1L, AREG, RNASET2, CD63, LMCD1, S100A10, PYHIN1, OAS1, FABP5, ADAM8, CDCA7L, CTNNB1, PSMB9, DDIT3, TSPAN33, PIM3, CCL3, ABRACL, FOLR2, CXCL16, CCDC34, CYB561, RBM47, CD7, SHC1, FCGR2A, CDKN2A, ATP1B3, SERPINF1, FXYD6, FERMT3, TMSB10, HES4, CCL4L2, IL1R2, ID1, SDF2L1, PRR11, NLRP1, RAB11FIP1, STX11, PDK4, RASGRP3, TGFB1I1, H2AC25, TRIB1, GATA3, SYT17, IRAG2, DOP1B, SAMSN1, CITED2, PARP14, ORC6, SPARC, PRDX1, PTX3, KIF5A, CDKN1C, NPC2, THAP2, RRM1, SLFN5, EGR3, ANXA2R, CFD, TBX2, RAB34, CD74, HMGB1, FAM43A, LAG3, ZC3H12A, ANKRD37, ARL4A, RGS10, PHLDA3, CLEC7A, KRT8, WAS, PLXDC2, HLA-DQB1, LIMA1, PKM, ARHGAP15, BLVRB, RHOC, MRC2, ECM1, CENPW, CYSTM1, GADD45A, ARPP21, SPON2, COL1A2, CXCL10, GMNN, AIF1, IL6R, DUSP4, PPT1, PDLIM3, CKAP5, FUOM, GZMB, CX3CL1, FLNA, CIITA, MT1F, S100A9, ADAMDEC1, TENM2, PLAAT3, TXN, SNX10, CLIC3, MZB1, SEZ6L2, LGALS3, SCG5, CFLAR, PIK3R1, PGAM2, ATF3, NIBAN3, CD300A, EFNB2, SLC22A17, CEBPD, TRAT1, HELLS, NES, ACVRL1, HSPA1A, ITGAM, C1QB, TM6SF1, SLC15A3, LSP1, ZFP36L1, ANKRD29, ITGA1, MAP3K8, MT1E, TMX4, KMO, RCSD1, SYT5, MPZ, CD6, DAB2, DHRS3, TMOD1, CDT1, FXYD1, KLF6, ELK3, OAS2, NDN, MDK, ABI3, LMO4, FPR3, RASSF5, SPP1, TFEC, CBX1, SERPINB9, APOC1, MYBL2, ADGRE2, PARVA, MGST2, RGS19, RGS18, FAM114A1, TTL, IRF1, VIM, CD300LF, RBFOX2, CLIP3, CD38, IL6ST, OLFML3, CKAP2, TNFRSF1A, CD33, PSMC3IP, KIF1A, CXCR4, NEXN, PCSK1N, NDRG1, TLN1, CLEC4E, TYROBP, SERPINH1, SELPLG, INSM1, GBP2, GZMM, MZT2B, SST, ELF1, ADGRE5, HIC1, ADM, PSTPIP1, GPR22, STAG3, CLEC10A, SAMD1, CLMB, CRIP1, H1-0, ANXA2, ARC, EREG, RENBP, TMEM37, MMP9, IL13RA1, SUN2, RGMB, CD82, SYP, FKBP11, PDLIM5, SERP2, KIF3C, TSPO, ICAM3, MS4A4A, ICAM1, NFIA, IL1RN, C12orf75, POU3F1, PLP2, SNAI1, PCP4, RBFOX1, TCF4, GAS2L3, CACNG4, ENPP2, IGFBP6, SORBS2, APOLD1, QPRT, CD68, TMEM106C, KLF4, LIMS1, CLSPN, SET, TMEFF2, NAMPT, TBXAS1, DERL3, ADAMTS4, COL18A1, SDSL, MAOA, SOAT1, MLLT11, PLXNA2, CD2, TBC1D10C, TSHZ2, FDFT1, ITM2A, ANTXR1, HSPA8, SLC40A1, CMC2, MMP19, CD24, RANBP1, KCNJ8, HAVCR2, FABP6, CAPG, HCLS1, PTMA, CHD5, FRMD6, SLC25A5, LBH, SYNGR2, HES1, E2F1, LPL, BMPR1B, NGFR, ADCY1, GNB4, PDXK, PNRC1, ENAH, HS3ST1, UBE2T, RPRM, PTPRN, CCR6, GBP1, H1-2, CSTB, RAD51AP1, EGR2, MITF, LDLR, NXPH4, GAPDH, CTSB, VMO1, PPP1R15A, PLIN2, SMCO4, MT-CO2, COL6A2, ZEB2, ARHGDIG, RAB3B, CXCL2, IFI35, PREX1, NUF2, CENPU, ISG15, TOR3A, FRMD4B, CKB, ATAD5, CD247, MGLL, ATP6V0E1, DNAJB1, MYO1F, SLC7A7, GSN, CSF1R, EPHX1, ISG20, CD3D, NEK6, MEIS3, SERPINA1, SLC1A3, SLC7A11, GZMA, CTSA, HMX1, SLCO2B1, DUT, SASH1, DDC, SERPINB6, PCDH9, ACP2, NCAM1, CYTH4, EPS8, SYNE2, LTC4S, GSTP1, HSPA6, VGF, GTF2I, TIMP1, MVD, CAMK2B, MXD1, CHAF1A, BASP1, BTBD3, LST1, PXMP2, EPB41L2, GFRA3, MYH10, ANGPT2, CALD1, HBB, SIGLEC7, CIMAP1B, MEST, TNFSF13B, PHOX2B, OLFM1, NCF1, ACSM3, ZNF385A, NEGR1, RHOB, HES6, NFATC1, PTPRE, DHFR, YBX3, MFSD1, LCP2, IER2, CYFIP1, PLBD1, ITGB2, CTSC, CLEC12A, PTPRJ, PMP22, C1orf54, TP53I11, ETV5, BUB3, CD4, CSF2RB, RIPK2, XCL1, ARRDC3, PROCR, RPL6, IER3, FEN1, RETN, RUNX1, GNB1, ITM2B, CTHRC1, KPNA2, EBI3, PLEK, ADA, PLA2G7, CD180, NTRK3, FN1, CASP4, TPPP3, CTSS, TPM4, TMEM123, CNN2, ODC1, HSPE1, FOS, PSMB8, SLAMF8, TLN2, DNASE2, PCDH7, SPN, EBF1, ITPRIP, FOSB, CD8A, C1QA, KLF10, P2RY6, LPP, CRMP1, TPI1, SYT4, TNFSF9, ZFP36L2, RNASEH2B, ENG, MAPT, IL3RA, DRAM1, SOCS1, RILPL2, PDLIM1, MARCKSL1, DUSP1, PYCARD, GTSE1, THEMIS2, CSF3R, RASSF4, UNC5B, BIRC5, CDK5R2, KIF5C, MYL12A, ATP6V1G2, CH25H, MCM4, IER5, LILRA2, SDCBP, FBXO5, SOX4, UCP2, CD163L1, TC2N, GGH, TNF, WDFY4, FLT1, NREP, VAMP5, LBR, RAD21, EPSTI1, FAM162A, SNCA, TSPAN4, GBP4, CTSZ, TUBB2A, NKG7, ADAP2, POU2F2, PRPH, SSTR2, CENPV, HSPB6, GLIPR1, MT-ND2, TSC22D3, THBS1, TCIRG1, RNF144B, DNASE1L3, COLEC12, RUNX1T1, GPC6, SIPA1L2, CD83, ITGA5, PNCK, SPRY1, CHGB, IL10, HRK, CCDC184, SEZ6L, APOBEC3G, DOK2, PLPP1, RHEB, KLRD1, ARPC1B, SOX6, SDC2, FILIP1, FCGRT, MYEF2, ZNF804A, EPAS1, PPP2R2B, RTN4, TMSB4X, FADS2, FCN1, SPTBN1, TGIF1, MCAM, RASGEF1B, DPYSL2, GLMP, RGL4, LGALS9, PRDM1, OSTF1, HSPA1B, DSEL, F2R, AURKB, SPRY4, RPA3, ZFAND5, ARHGDIB, PLAC8, LY6E, ITGA4, UBE2S, KLF2, LAT, H4C3, HMGB2, HDGF, SYT11, NPY, CTSK, CTSH, SFRP1, TPP1, SH3TC1, FCMR, CD44, DEK, MAL, PLAU, SYNPO, ADORA3, BTG2, AEBP1, ARHGAP29, TUBB4B, RARRES1, MEIS2, LAPTM4B, SLC30A1, SGK1, SEMA3B, HEXB, LMO1, CYB5D2, LAP3, PLXDC1, ATP1A3, DOC2B, STAT1, FADS1, CIB1, KRT19, PPP1R14B, PIM2, IQGAP2, MAZ, APOBEC3A, ENO2, ADD2, HMOX1, RAB32, HACD4, GPR171, DKK3, CYBA, TUBA4A, GLUL, CD3G, FBP1, CA2, ENHO, AXL, RAC2, SLC16A3, EXOC4, RGS2, ANXA1, HRH2, EGR1, ECRG4, FOSL2, STK17B, IFI16, VSTM2A, SAT1, SEMA6B, FTH1, RAB4B, CFP, GPM6B, IRF7, MT1G, BIRC3, PDLIM2, SOCS3, BHLHE40, FAM111A, KCNMA1, LYZ, AHR, ANXA11, LOXL1, SNCG, INSR, IFIT3, TXNIP, MT1X, ECEL1, CCDC3, SASH3, VSNL1, FTL, MAGI1, TGFB1, PILRA, AGAP1, PALD1, PRAM1, MYH9, ABCA1, LAMP2, TPM2, FPR1, ITGB1, BTG1, IL2RG, CD69, SELL, CHMP1B, KCTD16, CPVL, METRNL, PLAUR, TAGLN3, NHERF2, PLK2, MMP23B, HLA-DPA1, B2M, DPYSL3, DNAAF1, SOX11, S100A13, CXCL12, ZFP36, MAP1LC3A, HLA-DMA, GAPT, CDKN2D, SDK2, TNFRSF4, HLA-C, GEM, HBEGF, BMP2K, RNF130, NASP, CD52, CNIH2, LYN, ITGB7, HLA-DMB, LDB2, LRRN3, IGSF6, CXCR3, CLIC2, NR4A2, MMP2, SCG2, RNASEH2A, ASCL2, IFITM3, JAML, TNFSF10, IFI6, RRAS, SKA2, THBD, NTRK2, RPLP1, TH, CCL2, RARRES2, GPR34, CD86, GNAO1, RPS2, GPR160, CENPF, MCOLN1, UCHL1, ARHGAP9, DDIT4, RAB3A, CLIC4, STXBP2, HSP90AA1, H2AJ, BCL2A1, AOAH, CLU, DOCK5, TMEM255B, CST3, TCEAL2, FDX1, GAP43, MEF2C, SCG3, SKAP2, EVI2A, TYMS, CD40, METRN, PTGER4, TASL, ARID5B, IL7, FLT3LG, RAB3C, NRP2, PRUNE2, COTL1, GPR65, RIN3, TIMP2, GNG3, GAS6, XBP1, CRIP2, GADD45B, GMFG, VPREB3, UTRN, RASIP1, AP4M1, CIT, CDH8, NCF2, FGR, ADAM28, GPX3, SAC3D1, MPEG1, SYTL2, DCAF7, CLEC4A, HBA2, LAIR1, SPHK1, COPZ2, BRI3, RBP1, MATK, ITGAX, TAGLN, HLA-DPB1, DOCK8, GATA2, MPP1, USP1, GLA, ACTA2, VAT1L, ARID5A, APBB1IP, IL2RB, MAD2L1, TNFRSF12A, C2, GADD45G, PLCG2, CHCHD6, CD9, CYRIA, RNASE6, JUNB, TAGAP, NCOR2, RFC3, MAFB, CADM1, C14orf132, TLCD3B, PECAM1, FES, CD81, SERPING1, MAFF, DTYMK, LCP1, NR1H3, SDC4, NR3C1, HSD17B14, RUNDC3A, FAH, GSTO1, HSPA5, AKAP12, SVIP, CD302, ALOX5, RIMS3, FEV, IL10RA, MSN, NLRP3, SIX3, CSRP2, LPAR6, CCND1, CYTL1, SIVA1, STK17A, ADNP, ID4, CTSW, CCL20, G0S2, SCPEP1, CD93, PGM2L1, HCK, MXRA8, EZR, P2RY10, PON2, CTSL, TAGLN2, TRIM22, HSP90B1, SLC11A1, PYGL, RHOBTB3, IRS2, MYCN, CRABP2, TNFRSF1B, PLAT, CD163, GIMAP6, CENPK, CREB5, HHEX, PLPPR3, CDH2, PSD3, TUBB, SOD2, CD47, TSPYL1, P4HA1, MAN1A1, CREM, GRN, PTPN14, ATCAY, C5AR1, RPS27L, KLRB1, LAPTM5, RTN1, PIK3R3, ZC3HAV1, HLA-A, H2BC11, ICAM2, ITM2C, FAIM2, PTAFR, SIDT1, CDK1, RGCC, HLA-DRA, CHGA, APLP2, GATM, CD53, ARL4C, LAT2, IL4I1, PROX1, SH2B3, PLIN3, PXDN, RAN, MERTK, TMEM204, TUBB6, TMEM97, EFHD2, GIMAP1, NPL, PARVG, SRGN, NNAT, VSTM2L, GK, TUBA1C, ITGA6, H2AZ1, MS4A6A, CTTN, CORO1A, SMC4, SH2D1A, HMGCS1, NPB, HNMT, OTUD1, BNIP3, DUSP5, TCAF1, CNTN1, GYPC, GFRA2, SUSD3, GNG12, CMC1, LRRC25, SLIT3, CAMK2N1, XCL2, FAM167B, RGS3, NEFM, ALOX5AP, LYL1, ARK2C, PPP1R14A, IFNGR1, PFKFB3, RAMP3, MT-CO1, NUSAP1, THY1, TMEM176A, PLD3, ID3, RASD1, S100A6, NUPR1, TFRC, L1CAM, MX1, EZH2, HAND1, TAMALIN, MYO10, ARL6IP1, SLC37A2, CD84, LOXL2, LY9, GNG5, STMN2, GAL, TPT1, TGFBI, NENF, MILR1, LILRA4, MYO1G, TNFRSF14, MYC, CKLF, GAL3ST4, IKZF1, CARD16, HACD3, CDCA7, FGD2, CSTA, MNDA, MX2, SMPDL3A, RAB13, IL32, LIMCH1, STMN1, EMP2, KANK2, TMEM176B, RGS16, TCEAL7, SEMA4A, SQLE, CREG1, JUN, CD59, SLC38A6, CRIM1, NINJ2, EMILIN2, FGF7, CXXC5, CSF2RA, LAMP5, TYMP, CD1C, NT5DC2, SPIB, PTPN6
Column: Table4.xlsx-Table_S3_diff_genes_in_nb_singl-Gene

Genes (1146): TDRKH, TIMCC, ZBED2, MRPS23, MTO1, RPUSD4, IDI1, LRP12, SPG7, DTNB, RPUSD3, TFCP2L1, FAM124B, MRPS18B, ACACB, MISO1, EFHD1, ALDH1B1, SLC6A1, MPV17L, OXR1, MRPL27, HKDC1, DOP1B, ZNHIT3, PRDX6, ANKRD52, NDUFS2, DHRS3, NUDT8, COQ9, JARID2, ALDH5A1, PHYHIP, PARP15, MBLAC2, TIMM17B, STAR, LDHD, XK, CRY1, HSDL1, IMMT, AUH, PEMT, PMAIP1, GPAA1, COQ7, ENO4, APOOL, ANAPC13, METTL5, DCXR, DARS2, MRPL48, ZNF398, HTRA2, SACK1F, COX15, FH, MACROD1, COMTD1, DAND5, IMMP1L, ATPAF2, SLC25A13, PDK1, LRRC28, PILRB, TRAM1L1, HS2ST1, GUK1, SRBD1, MRPL14, ACOT7, PNPT1, KLC2, TEX10, SLC25A19, RARS2, GSR, TXNRD1, SLC25A47, TTLL1, BDNF, UQCRC2, MRPL51, AGXT, CACNA1B, PARP9, ARG2, BAK1, IGSF22, QRSL1, SPTLC2, SLC6A13, SLC25A38, SPIRE1, NOD1, CKMT1B, EXOC3, RAB11FIP3, MRPL42, MRPL55, HAO2, UQCC6, PPIF, ACSM4, HSDL2, YKT6, MRPL40, TIMM9, TMLHE, LGALS2, ACSL5, MTHFD2, HAGH, ALDH18A1, CWC15, SLC37A4, DLAT, MRPL49, FAM171B, FAM162A, GRK7, STOM, SLC27A1, TUFM, CPT1C, NR3C1, MRPL13, ACADS, MRPS12, SNAP29, MRPL20, SDHA, ACADL, TTC27, TRPT1, CCR7, CKS2, IDH3A, MRPL24, TOP3A, PEX11B, FBP1, SFXN1, MECR, UQCRC1, IMPA2, GTPBP6, ZKSCAN1, TMEM177, IFT57, MYH10, LETM2, SLC25A48, ECHDC3, CISD1, TST, TARS2, TACO1, BDH1, MRPL4, HIBADH, GLYCTK, FRMD6, SIRT1, ACSL6, NME7, SDR39U1, GLRX2, HADHA, ACOT8, SLC25A20, MRPL35, ZNF862, FBXW5, NDUFS5, COX8C, GRSF1, MRPS11, PDE2A, MRPS10, CYP27A1, PARS2, LYRM1, SLC25A46, ACAD10, LYPLA1, SLC11A2, EIF4E2, COX4I1, COX7C, ZNF445, TIMM17A, BMP6, SLC25A28, CKMT1A, F7, IDE, CASP8, ALKBH7, MAPK11, PPOX, MRPL17, MBD3L5, TOP1MT, ACSS3, HEATR6, DNAJC19, MRPL54, MTIF2, TRMT61A, VDAC3, RGS7, GPT2, ALDH16A1, GCAT, SLC25A24, NDUFS1, COX7A2L, MRPL18, PARL, CARD16, CCDC120, NDUFAF4, DLST, WSB1, CBX6, CCN6, KCNH3, ABHD10, SOD2, BBC3, ACADVL, SDSL, ECHS1, ELMOD3, SLC25A30, PPP1R3D, STX17, COX11, L2HGDH, MRPS15, ABLIM2, GTF3C4, IDO1, ECHDC1, ACSM5, CCDC51, C2orf68, SLC3A1, TRIT1, ISOC2, OCIAD1, TFB2M, CHCHD2, RIMS3, TXNRD2, ANKRD37, A4GALT, ACOT9, TYW2, PDSS1, S100A10, DNAJC15, BOK, TTC28, MTCH1, MRPS18A, AARS2, DBT, GATM, GLDC, DDX28, GPX1, IRX6, GADD45GIP1, GFER, ETFDH, CPOX, CLPB, RASSF8, NNT, PSMG4, AGPAT5, STOML2, PC, FKBP8, DAP3, AFF1, CIAPIN1, GLS2, PLK2, CASP3, PRR19, TSPO, LIAS, MRPL23, FAM167A, HPDL, CREBZF, LRP2, LMTK1, IARS2, ENY2, MRPL43, LACTB, OXCT1, PRSS35, PTCD2, MRPL44, YRDC, GSTZ1, HDHD3, TOMM40L, PITRM1, MRPL10, PTGES2, FAHD2A, RPIA, XAF1, MCAT, NF1, TIMM8A, ACSF2, ZMIZ2, GFM2, TMEM132A, MRPL33, BCL2L11, AK2, ME3, ZNF48, BCL2L1, PMPCA, TCIRG1, DBI, ACP6, PCP4L1, C1QBP, KCTD12, NDUFB11, RNF144B, HTATIP2, NDUFAB1, MPV17, ENDOG, UQCRQ, FASTK, FDPS, SLC25A22, CTNNBIP1, ACSL1, DHRS7, NDUFS8, TRNT1, EPHX2, PCF11, LDHB, MTX3, ALKBH3, TFAP4, THEM4, GLRX5, MYL3, COQ10A, SLC1A3, PRODH, MTCH2, NDUFA2, MCCC2, SLC25A26, PPFIBP2, RNF138, MFN2, AKAP1, SPATA31G1, ALKBH1, ILF3, MRPL39, SLC25A6, WARS2, SPR, MRPL19, BCKDHB, NT5DC3, SLC25A12, HSD17B10, OGG1, BIK, QTRT1, SPATA9, POLG2, ARMCX2, CPT2, NDUFAF2, CDK5RAP1, IMMP2L, RNF10, NLGN2, COQ10B, NME6, MSRB3, MRPS25, ATAD3A, CHCHD4, PDP2, GNG12, ZNF608, COQ2, ZNF678, KLHL29, PUSL1, AASS, KCTD6, HEBP1, TNFRSF19, ABCD3, GPAM, SPATA20, TNRC18, VASN, RPL7L1, LINGO3, ACAD9, ROMO1, SLC25A44, UBE2H, MGST3, ARGLU1, PAPSS2, DOCK8, NAGS, SFXN4, AMMECR1, MRPS2, PRDX1, CTPS2, ARF5, LRRIQ4, OMA1, SLC25A14, OTC, CYP11B2, CHCHD10, SLC25A31, PPTC7, COX7A2, WDR26, B3GNT4, MPP2, HCCS, ZNF467, GPATCH8, NDUFB1, NDUFB10, THNSL1, UPP2, PRDX4, MPPED2, RNASEH1, RPS6KA6, AIM2, SLC22A4, MRPL11, PGS1, PSMB4, ADAM28, NLN, MRPL34, GRHPR, UNG, COXFA4L2, CHCHD3, MRPS9, MUTYH, MRPL41, GSTK1, FASTKD3, TMCO6, ARMCX6, UQCRH, PRDX5, SS18L2, AMBRA1, PDSS2, PIK3CA, NAT14, HADHB, GRPEL1, GPX4, CCDC127, IVD, SUCLG1, NDUFB9, PABPC5, ZDHHC11, MTRF1, ALAS2, DMRTA2, NUDT13, GUF1, ETFA, CEACAM19, SLC11A1, FECH, TMEM179, CMC1, PNKD, HSPD1, TMEM71, USP48, MRPS26, SLC44A1, ACO2, PNMA6A, SDC3, MRPS22, BCS1L, LIG3, CRAT, PUS1, SPRYD4, ZBTB3, CYP2E1, SLC25A4, TTC21B, CHCHD1, MRPS35, TRMT61B, UQCRB, MRPL47, DUT, LETM1, LUC7L, C10orf67, C15orf61, HIVEP1, ABCB10, YIPF2, PTRH2, COXFA4, SAMD1, CYC1, MRPL32, TBC1D15, MRPL50, BPHL, PAX9, SHMT2, TMEM143, NUDT19, MRPS30, MXRA5, AKR7A2, TIMM44, MRPL3, PISD, RHOT2, TMEM65, ACO1, NUDT5, CALHM2, MRPS18C, NDUFS7, LYRM2, SPATA2L, DEGS1, PRDX3, KGD4, NIT1, HINT1, NUDT9, DCAF15, USP54, ZZEF1, HCFC1, MUL1, WDR70, ADCY10, SP9, MRPL2, FASTKD2, TFB1M, LIPT2, TK2, SLC25A18, HIBCH, LYRM4, TOMM20L, UNC119B, YME1L1, MRPL21, PIF1, SDHB, COX7A1, NDUFB4, CISD3, CPT1A, CYP27B1, CROT, FSIP2, FOXK2, SLC25A15, PAGE5, IFI27, CHCHD5, ATAD3B, HINT3, MTHFD2L, PRELID1, SPATA19, AK4, LRRC57, FAM110B, THAP3, PICK1, NDUFV1, SH3GL3, DNAJA3, PINK1, ARMCX3, DGKA, SETD3, NDUFB7, MDH2, ABCD2, MRPL52, FRAT2, PPP3CB, ACCS, FUNDC2, ACAA1, PDK2, BCKDK, GPR87, DNASE1L2, NDUFB5, MBD3L4, OXA1L, STARD7, MSRA, CYB5B, RFK, MRPS31, SMPDL3A, PRDX2, FLAD1, NEK9, GRPEL2, PDHA1, MTRFR, NEU4, CRYZ, ADNP2, PRKACA, MRPS21, RTKN, DHRS1, ACAT1, ABAT, MMAA, NDUFS4, POLQ, TMEM126B, ITGB5, BCL2, LYPLAL1, AIFM1, NDUFB3, PMPCB, PREPL, FBXO21, PLAAT3, AK3, PDE12, ZNF428, CYCS, SIAH3, TIMM10, SCP2, DNM1L, USP30, SIAH1, MRPL22, CYP11B1, MRPL9, DMGDH, NDUFV3, RAD51C, APEX1, ACLY, ALDH1L2, PCCB, SLC25A32, TXNDC16, MIX23, ACAD8, TIMM22, FASTKD1, SERAC1, UQCC4, TMEM11, EIF2A, RCAN2, CAMTA2, PPM1K, LRP4, FOXN4, ADAMTS16, MFF, DGUOK, CHCHD7, ADCY1, ANKRD13D, SFXN5, NGDN, SLC25A41, HEMK1, MMAB, NDUFA10, NDUFA8, ACOT2, SPATA7, EML6, AADAT, ADCK5, GPD2, FOXRED1, TMEM126A, SUOX, VDAC1, CCDC102B, UGT8, IFT27, FHIT, SLC22A5, ALDH4A1, SLC25A5, ATAD1, QDPR, COX5B, CHAC1, RTN4IP1, CCM2, AGMAT, CSPG5, LETMD1, NDUFAF3, NACC2, PDK4, FKBP10, POLRMT, PARK7, PDHB, MTHFD1L, SLC25A16, LRPPRC, MACC1, SLC25A42, GREB1L, PRELID2, HADH, ATRNL1, RNF115, HEYL, DNAJC28, OGDH, GFM1, DYNC2H1, SLC30A9, NT5DC2, NT5M, DNAJC11, METTL8, ISL1, AGPAT4, MTRF1L, ABHD11, ULK4, ACSS1, DNAJC30, UGP2, NIPSNAP1, PAGE1, TLR2, DCAF5, UBE3B, MFN1, LYRM7, PCMTD2, GLUD2, MYD88, VWA5B1, GTPBP3, TRUB2, FARS2, GLYATL2, ELAC2, CNKSR3, ACSM1, ASPNAT, DHRS4, APOO, ACOT13, PGM2L1, NIF3L1, NTHL1, ARMC1, SAMD13, SLC25A39, CPNE2, ALDH7A1, NDUFS6, UBE3C, HRNR, TTLL4, NUDT6, NLRP4, SLC25A21, TRMT5, NDUFAF1, DECR1, TOMM34, ALDH3A2, ZNF710, TMEM186, COX6B1, SIRT4, ADAMTS12, TRIAP1, CHCHD6, MRRF, COQ6, HHEX, NARS2, SMYD5, METTL4, HEXD, SUCLG2, ANGEL2, MRPL16, ZNF615, SFXN2, COX7B, TAOK3, SLC25A43, GLCE, MMADHC, AFG3L2, COX6A2, BID, OSBPL1A, MRPL45, RASGEF1C, MBD3L2, SLC25A45, ECHDC2, CASP9, PPA2, RTP3, MRPL28, CREBL2, GOLPH3, NDUFA3, GLS, COX6B2, FIRRM, POLG, SLC16A12, CBR4, MRPL15, PLEKHO1, MPV17L2, UQCR10, MTPAP, FBXL12, LACTB2, SDHAF1, BOLA3, TIMM8B, ERAL1, FXN, PLXNC1, TRMT1, POLB, DHODH, SLITRK3, KMO, MPST, DPF1, SLC25A23, TTC9B, HSCB, PLEKHJ1, ACSM2A, TFAM, RECQL4, FUNDC1, ARL9, D2HGDH, ZNF782, ELK3, TMEM144, HSPBAP1, BRPF3, NSUN2, PFKL, GHITM, HAX1, MRPS7, DHX30, BAD, ZNF26, CASQ1, CA5A, SPHK2, ADCK1, DDX49, SLC25A29, GOT2, LAP3, DAP, THEM5, PANK2, ATG4D, ZCCHC24, SLC25A27, GLUL, OCIAD2, DPY19L2, PTGR3, TRIM3, FASN, MTFR1, PTPRH, POLDIP2, ARHGAP20, RICTOR, ARMC10, C14orf119, ISCA2, UCP3, FAM181B, ZDHHC14, RSAD1, MBD3L3, EHHADH, FIS1, TRMT2B, UQCRFS1, CLYBL, SLC25A11, SIRT5, GATD3, NDUFA12, SLC6A17, GSTP1, CFAP410, HINT2, COQ5, BAX, ICA1L, ZNF230, MCL1, CD101, MMUT, CRLS1, MANBAL, IDH2, CYB5R1, CYB5R3, CTU2, ACADSB, COX18, COX10, NOL7, CYP1B1, PCK2, TRABD, FDXR, CEND1, SMYD2, TOMM40, MRPS34, ALDH9A1, SND1, GTPBP8, PLAAT2, SUPV3L1, OPA1, CPS1, BCAT2, MYBPH, PDP1, NDUFA6, SPMIP5, C6orf136, MCCC1, GLOD4, LYSMD2, SOX4, DMAC2L, ACOT1, ABCD1, PHB1, EVC2, KCNMB3, SLC6A2, HHIPL2, SOD1, CHDH, NIT2, TRAP1, LRRK1, SUV39H2, RRP15, MRS2, FHIP1B, MRPL36, HK2, SDHC, SFXN3, COX5A, TMEM18, BRI3BP, SLC25A35, PHYH, SLC35F2, KIF16B, LARS2, FBXL4, PTRH1, RALGAPA1, CPNE3, MARS2, MICOS13, POLR1G, CBR3, RAB38, PRKAR2B, SARDH, CLPP, GRK6, SCO1, NSUN3, FGFR1OP2, LONP1, ME2, BNIP3L, WIPF3, DHFR, SUCLA2, HMGCS2, MIPEP, ZNF787, MYO19, BRD8, GIT1, PDHX, SGIP1, PCCA, BNIP3, NUBPL, CREB3L4, DHRS2, PLD5, FN3K, FSTL4, TPPP, MRPS33, SDS, GLUD1, LRIT3, MAOA, SLC41A1, COX6C, ISCU, OXSM, GLYAT, OAT, OGDHL, ETHE1, THAP9, YARS2, ARMCX1, ACSF3, OSGEPL1, CD72, RTKN2, FAHD1, TOMM7, SLC25A37, CHPT1, TRAF6, DLD, S1PR4, CKS1B, TSLIG2, TRMU, NDUFB6, IDH3B, THG1L, NDUFA5, ANKRD44, BCL2A1, SLC25A34, RMND1, BCL2L13, PAICS, FTH1, ZNFX1, ABCB7, GPAT2, SURF1, ZNF200, ZNF596, DTYMK, FKBP9, MRPL1, HJURP, HK1, DHRS7B, ALDH1L1, TIMM50, SPATA18, MTX2, PACS2, GART, DDAH2, SLC25A40, AKAP10, IDH3G, DNA2, CD300C, RHOT1, GREB1, TMEM176A, PDPR, MORN1, VDAC2, PDK3, SPHKAP, MYOM2
Column: Table3.xlsx-Table_S2_diff_MAP_genes_between-Gene

Paper: PMC10070980 (part 1 of 2)
